Source: Rummagene, which extracts columns of genes from supplementary tables. Genes are given as human symbols even where the study used another organism, and not in the table's order.

Genes (54): PIK3C3 CSNK1D PIP4K2C CSNK1G3 AAK1 MET IGF1R HCK INSR TEC MAPK3 AGK ACVR1 EPHA10 PRKDC MARK2 FGFR1 MAPK1 EPHB2 YES1 TGFBR1 CSNK1G1 MAP2K1 ACVR1B CDK17 LIMK1 PTK2 CDK9 PKMYT1 BMP2K CSNK2A1 WEE1 TGFBR2 CSNK1E GAK SRC PIK3R4 DDR1 EPHA2 TK2 EIF2AK3 PRKD3 MAP3K1 AURKA PIP5K1A MAP3K11 FYN LYN STK16 CSNK1A1 MAP2K2 PAK4 TNIK CDK13
Column: v1.xml-Table_1-Kinase

Paper: PMC6634314
